Paper: PMC6962466
Gene lists read by software from the paper's tables and supplementary files (Rummagene). Names were converted to human gene symbols, whatever the organism studied; row order is not kept.

Column: crt-2019-195.nxml--Unnamed_1
Caption: image analyses are also listed. Sequential IHC antibody panels were designed as described in **Table 2**  Sequential IHC antibody panel informationHarris hematoxylinPD1TIM3LAG3PD-L1CD8CD4CD3FOXP3CD68CKMeyer’s hematoxylin
Genes (7): CD68, CD8A, FOXP3, LAG3, CD274, CD4, HAVCR2
